Paper: PMC7507383
Source: Rummagene, which extracts columns of genes from supplementary tables. Genes are given as human symbols even where the study used another organism, and not in the table's order.

Column: CPR-53-e12875.nxml--Protein
Caption: Furthermore, the multiple sets of C**1**  C1orf109L interacted with proteins of RNA processing, RNA metabolic and Genome structure maintenanceUnique PeptideDHX9SFPQSMC1ACDC5LHNRNPR(HNRPR)NPM1(NPM)KHSRP(FUBP2)RPL14(RL14)DDX6PRPF31(PRP31)SRPK1SF3B1RBM14HNRNPM(HNRPM)NOP2NUDT21(CPSF5)SRSF1TOP1DDX56SF3B3XRN2CHERPNONOC1QBPSRPK2PDS5ASMC2DDX52UPF1(RENT1)SRSF6
Genes (22): NOP2, SFPQ, SF3B1, SF3B3, XRN2, DDX6, CDC5L, SMC2, DHX9, SRSF1, DDX56, RBM14, SRPK2, SMC1A, DDX52, TOP1, CHERP, PDS5A, SRPK1, SRSF6, C1QBP, NONO

Column: CPR-53-e12875-s007.docx-5-Table_S6_The_interaction_protein_known_to_bind_an_RNA_DNA_hybrid_in_the_C1orf109L_interaction_proteome_1
Caption: For detailed experimental methods and materials, see Supplementary Materials and Table **S7**  Table S1‐S7  Click here for additional data file
Genes (15): NONO, SFPQ, NOP2, SRSF1, RBM14, DDX52, SRPK1, XRN2, SRSF6, DDX6, TOP1, SRPK2, CDC5L, DHX9, DDX56
